Gene lists read by software from the paper's tables and supplementary files (Rummagene). Names were converted to human gene symbols, whatever the organism studied; row order is not kept.

Genes (13): BAD, KCNB1, KCNK18, NFATC2, CRTC2, NFATC3, PPP1R1B, MAP2, NFATC1, MEF2A, SSH1, KSR2, RACK1
Column: ppat.1009022.s008.docx-0-Protein
Caption: Fig 8A and **S3 Table**  Calcineurin docking motifs residing on known substrates of calcineurin.(DOCX)  Click here for additional data file

Genes (7): NFATC1, MBD1, ELK1, PHACTR2, NCOA1, ILF3, TMC8
Column: ppat.1009022.s010.docx-0-; ppat.1009022.s010.docx-1-Table_2_Expression_of_genes_encoding_for_the_newly_identified_calcineurin_substrates_as_determined_by_RNA-Seq_in_uninfected_and_VZV_infected_MeWo_cells; ppat.1009022.s007.xlsx-S2_Table-Gene_ID
Caption: Submitted filename: Reply to reviewers.docx  Click here for additional data file

Paper: PMC7717522
